Paper: PMC7774015
Gene lists read by software from the paper's tables and supplementary files (Rummagene). Names were converted to human gene symbols, whatever the organism studied; row order is not kept.

Column: Table_2.xlsx-Sheet1-Table_S2_The_results_of_univariate_Cox_regression_analysis_in_TCGA_cohort
Caption: 99 DEIGs were identified to be significantly associated with OS in TCGA-MIBC patients ( **Table S2**)  Click here for additional data file
Genes (13): CGB5, CGB8, CTSE, DES, GKN1, IGF1, KLK7, ORM1, PENK, PPBP, PTHLH, S100A7, SPP1

Column: Table_1.xlsx-Sheet1-Table_S1_The_differentially_expressed_gene_analysis_results_by_edgeR_package
Caption: . The differentially expressed gene analysis using the “edgeR” package is shown in supplement **Table S1**  Click here for additional data file
Genes (99): ADIPOQ, AGRP, AGTR2, AMBN, ANGPTL3, ANGPTL5, APOBEC3A, BMP4, BMP7, CCL24, CCL28, CCL7, CD1C, CD244, CD70, CD79A, CD79B, CGB5, CGB8, CHGA, CMA1, CNTFR, CR2, CRABP1, CSF2, CSPG5, CTSE, CXCL10, CXCL14, DEFB136, EPGN, FAM3D, FCGR3A, FGF19, FGF3, FGF5, FGF8, GCGR, GDF5, GKN1, GPR32, HLA-DQA2, HNF4A, HSPA6, HTR3A, IFNK, IGF1, IL12RB2, IL13RA2, IL1R2, IL25, IL26, IL4, INHBE, KCNH2, LCN1, LCN12, LCN15, LCN6, LEAP2, LHCGR, LTB4R, LTF, MUC5AC, NOD1, NOS1, NPPB, NRG2, OPRK1, ORM1, PAK3, PENK, PGC, PLCG2, PMP2, PPBP, PRKCG, PRL, PROK1, PTHLH, PTN, RAET1L, RFXAP, S100A3, S100A7, SFTPA2, SPINK5, SPP1, SSTR5, TAFA1, TMSB15A, TNFRSF10C, TNFRSF13B, TNFRSF13C, TRH, TYMP, UCN3, VGF, VIP
